Source: Rummagene, which extracts columns of genes from supplementary tables. Genes are given as human symbols even where the study used another organism, and not in the table's order.

Genes (186): KMO, EVX1, AMIGO2, LHX4, PHOX2B, SRRM3, P2RX3, IRX3, UNCX, PRPH, TNIK, LMX1B, PTF1A, RGMB, ADRB1, CNTN2, PCDH8, SERPINC1, VXN, SLC14A1, FZD10, TFAP2B, PRKG2, GRIN2D, VSX2, GATA2, VGLL3, DBH, NHLH2, AGT, HSPA12A, AFP, TP53INP2, ZPLD1, CCDC144A, GRID2, KCNMB2, C1QL4, TAL1, DPF3, CA8, INKA2, TF, ESRRB, BEAN1, TENM2, EDNRB, LITAF, SHOX2, ELAVL2, IRX1, PRL, GJB6, ADCY7, CYP3A7, ALB, TCF7L2, CITED2, EBF3, NAV2, PLEKHA6, APOA2, CHRNE, NTNG1, GDF7, TENT5A, TLR7, NKX2-2, INSM1, SYT2, PILRB, SORCS2, SERPINF2, GPRIN3, APOH, ADCYAP1, PCDHA2, PGM5, PILRA, EN2, FGA, POU3F2, GLRA1, POU4F1, SERPINA1, C1QL1, EPB41L4A, GRID2IP, ATOH1, GLRA3, CRHBP, POU4F3, IRX5, ROBO3, FOXP2, RPRML, SHD, EN1, TAL2, NR4A2, PTGER3, FRMD4A, FOXA2, MAML2, F2, RAPGEF5, KIZ, MTUS2, WNT10B, COL23A1, ZFHX2, POU2F2, POU6F2, KIRREL2, PSCA, UNC5C, PRDM13, ASIC4, SPOCK1, NRP1, EIF2S3B, PAX5, SRL, KCND2, VTN, ONECUT2, PNPLA1, SHOX, SERPINA6, CHST1, PAH, TFAP2A, CASZ1, HTR2B, GREB1, FMN2, GC, ICA1, IRX2, SKOR1, KLHL1, AHSG, TFAP2D, SHC4, MAST4, RALYL, ZBTB46, WNT3, CRH, BARHL1, FGG, SHISA3, APOA1, WNT9B, CHL1, ZFHX4, CPEB2, WNT2B, STUM, MAB21L2, MAP6, HLA-B, MC5R, CNPY1, GFRA1, OLIG3, OTOR, GATA3, PRMT8, GPC5, NKX2-4, PGBD5, CRYBG3, PLG, VGLL2, ERFL, CACNA2D1, APOB, GREB1L, NWD2, EGR2, KREMEN1, GRIA4, LIN7A, RBP4, TLX3
Column: 42003_2025_8070_MOESM3_ESM.xlsx-1_3_CS22-23_46_XX_v_46_XY-Supplementary_data_1_3_Top_250_differentially_expressed_genes_46_XX_versus_46_XY_at_CS22-23

Genes (186): GRID2IP, TFAP2B, PCDHA2, EN1, GREB1, ADRB1, LIN7A, SHD, ALB, RAPGEF5, SHOX2, TNIK, KIRREL2, INSM1, PAX5, OTOR, GPRIN3, PLEKHA6, WNT9B, CHST1, EPB41L4A, KIZ, CASZ1, CHRNE, RBP4, TF, FGG, TENM2, CPEB2, STUM, NAV2, CA8, MAB21L2, PRMT8, FGA, UNCX, APOA1, TENT5A, ONECUT2, CRHBP, ELAVL2, ICA1, SPOCK1, VGLL2, NHLH2, EN2, GFRA1, EDNRB, NTNG1, POU4F3, SERPINC1, SRRM3, GC, KCNMB2, PLG, NWD2, GRIN2D, GLRA1, CCDC144A, NKX2-2, MC5R, PILRA, PTGER3, AGT, MTUS2, TLR7, AHSG, TAL1, APOA2, KREMEN1, IRX5, SERPINA6, PRDM13, EBF3, TLX3, IRX3, IRX2, SYT2, LITAF, SRL, TAL2, FMN2, TP53INP2, DBH, POU3F2, VTN, GRIA4, PAH, HTR2B, TFAP2D, LHX1, EGR2, WNT2B, APOB, SKOR1, GRID2, ZPLD1, FRMD4A, C1QL4, CYP3A7, VXN, ADCY7, IRX1, EIF2S3B, COL23A1, CRYBG3, ASIC4, NRP1, GPC5, POU2F2, AMIGO2, PRL, RALYL, FOXP2, PNPLA1, C1QL1, INKA2, MAP6, ZBTB46, UNC5C, CRH, NR4A2, DPF3, SLC14A1, SERPINF2, P2RX3, PRPH, AFP, ZFHX4, WNT10B, RGMB, BARHL1, CHL1, APOH, ZFHX2, PCDH8, VGLL3, GDF7, ESRRB, CITED2, FZD10, HSPA12A, NKX2-4, F2, LMX1B, GJB6, GLRA3, TFAP2A, SERPINA1, SORCS2, KCND2, POU4F1, MAML2, KMO, PHOX2B, SHC4, FOXA2, MAST4, WNT3, PRKG2, SHISA3, PGM5, PGBD5, ATOH1, SHOX, GATA2, OLIG3, ADCYAP1, CNPY1, RPRML, CNTN2, POU6F2, EVX1, BEAN1, PILRB, LHX4, CACNA2D1, ROBO3, PTF1A, PSCA, GREB1L, GATA3, HLA-B, TCF7L2, VSX2, KLHL1
Column: 42003_2025_8070_MOESM3_ESM.xlsx-1_3_CS22-23_46_XX_v_46_XY-Unnamed_1

Genes (188): SRY, NT5E, RPS4Y1, TMEM26, C16orf89, SIM1, EIF1AY, SLC6A4, APOA2, SIDT1, VGLL2, FOXA1, GFPT2, PGM5, BARHL1, RANBP3L, SLC7A11, CLEC1A, CAPN6, HAPLN1, MMP2, ZIC1, EN1, FMOD, EGFL6, SLC17A6, ASPN, ADPRH, GJB6, IFITM3, L1TD1, TICAM1, TGFBR3, NGF, CCRL2, OSR1, IRX6, EDN3, SLC22A6, COPZ2, SLC6A13, ANXA3, PTGDS, CARTPT, TBX18, XRRA1, ECM2, PHOX2B, SPON2, ASB9, MAN1A1, PAX2, CD28, ZFY, TBX15, GJD2, LOX, SOX14, MRI1, MXRA7, SERPIND1, SNED1, KDM5D, STAP2, HLA-DRB1, PAX3, LRRC17, CD99, SRPX2, DMBX1, GJA4, TMSB4Y, APOH, PTH2, ITGA8, SERPINB6, FAT2, IFITM2, ANXA2, FOXA2, ALDH1A2, C7, DBX1, MMP11, ITGBL1, PRRX1, TCN2, TMEM45A, NPIPB15, CSRP1, MYO7A, SIX2, HSPA2, RINL, COL6A3, ALX4, MPZL2, DDX3Y, FOXC1, TGM3, BPI, PTH1R, ICAM2, OLFML1, ANPEP, LRRN4CL, ITIH2, EHD2, GJB2, TFAP2B, CYP1B1, GDPGP1, EVX2, UTY, TBL1Y, FGGY, CCN4, ATG10, SMAGP, LAMA2, ITPRIPL2, PLA2R1, CTHRC1, ZIC4, FOXD2, CFI, CPNE9, RAB3IL1, ARL17B, CLDN11, ABI3BP, ADAM33, TMEM176A, DCN, NWD2, TWIST1, KERA, USP9Y, ARRDC4, COL1A1, COL8A1, COL3A1, VAMP5, ALDH1A1, CNTNAP3B, SOD3, S100A10, OMD, GATA3, NUTM2E, PVALB, ISLR, PITX2, IFITM1, IL32, ARHGAP28, SCARA5, KIAA1755, HEPH, LPAR3, OGN, SIX1, ACTA2, FBXO27, ADAMTSL4, PCDH11Y, PCOLCE, NLGN4Y, FOXC2, APOD, BMP5, OLFML3, GALP, CFH, SLC6A20, FOXB1, KITLG, CIMIP1, IGF2, TTC12, NUP210L, MX1, FMO1, SLC22A8, NAPRT, LUM, TNFSF9, SYNPO2
Column: 42003_2025_8070_MOESM3_ESM.xlsx-1_4_9wpc_46_XY_v_46_XX-Supplementary_data_1_4_Top_250_differentially_expressed_genes_46_XY_versus_46_XX_at_9wpc

Genes (193): NAPRT, ITGBL1, ACTA2, ALDH1A1, MPZL2, SPON2, TGM3, TMEM26, ARHGAP28, RPS4Y2, ALX4, CPNE9, HFE, CFH, SRY, APOD, FOXC1, BPI, ALDH1A2, TTC12, GDPGP1, CYP1B1, PCOLCE, BMP5, PCDH11Y, LRRC17, MAN1A1, ANXA3, MX1, PTH2, ISLR, CD99, SIDT1, TCN2, CCN4, OMD, C16orf89, TICAM1, NEFL, NWD2, FOXC2, EHD2, TFAP2B, PRRX1, TBX15, SLC6A13, PHOX2B, COL1A1, HEPH, NUP210L, OLFML1, ADAMTSL4, ADPRH, C7, IL32, SYNPO2, EN1, KERA, L1TD1, ZFY, UTY, GALP, APOA2, LOX, VAMP5, TGFBR3, DMBX1, OLFML3, COL6A3, XRRA1, CLEC1A, EDN3, COPZ2, SRPX2, RINL, VGLL2, FMOD, ANPEP, ATG10, IFITM2, LAMA2, FGGY, ZIC1, PTH1R, SIX1, FOXA2, PGM5, CTHRC1, HLA-DRB1, SLC22A6, MMP11, SCARA5, TWIST1, ARRDC4, KIAA1755, STAP2, ASB9, CNTNAP3B, SLC22A8, PAX3, EVX2, GJA5, GDF10, KDM5D, PVALB, RANBP3L, CD28, IFITM1, ARL17B, HAPLN1, CIMIP1, NGF, EIF1AY, RPS4Y1, ITIH2, BARHL1, IFITM3, FOXD2, IRX6, OSR1, SERPIND1, PAX2, ADAM33, GATA3, SIM1, DDX3Y, LPAR3, GJB2, TBX18, CSRP1, TMEM176A, SOD3, ECM2, TNFSF9, PTGDS, CCRL2, NPIPB15, PLA2R1, FMO1, RAB3IL1, IGF2, GJD2, FBXO27, SMAGP, SIX2, ZIC4, HSPA2, FOXB1, LUM, MYO7A, CLDN11, TMEM45A, PITX2, ITPRIPL2, SOX14, TBL1Y, NUTM2E, APOH, CARTPT, KITLG, GJA4, COL8A1, FOXA1, CFI, ITGA8, SERPINB6, DBX1, NT5E, LRRN4CL, S100A10, SNED1, MMP2, ABI3BP, EGFL6, OGN, SLC17A6, ASPN, USP9Y, SLC7A11, MXRA7, NLGN4Y, ANXA2, MRI1, DCN, GJB6, CAPN6, ICAM2, COL3A1, SLC6A4, TMSB4Y, FAT2, SLC6A20, GFPT2
Column: 42003_2025_8070_MOESM3_ESM.xlsx-1_4_9wpc_46_XY_v_46_XX-Unnamed_1

Genes (136): SLC25A41, PTH2, LRRC37A2, HLA-DPB1, STAT4, KLHL14, MYH15, RPS10, GREM2, TRAPPC2, TAFA1, PROM2, POLR3G, RASL10A, TMEM256, RPS14, IFT20, GTSF1, SACK1G, ADRB1, RPL18A, RPS4X, TMSB10, RPS3, SLC35B1, PFDN5, EPHA8, FOXB1, KLK14, INPP4B, GOLGA6L4, ACP6, OTOA, C1QL2, KCNK5, VIP, KLF9, RPS21, COX7A2, SP100, FUNDC2, DDX47, RPS26, LRP2, CRHR1, TSHZ2, WASHC1, BRS3, ACOT2, RHD, RPS16, WBP2NL, ST8SIA5, TENM3, DCTN3, CTSE, FOXP1, GABRA1, SYNPR, GRM7, KIF25, RARB, GALNT4, RPL39, ZNHIT1, RPS6, RPL32, POTEG, ALKAL2, RIMBP2, SLC18A2, SIM1, RPL24, SDR9C7, NPFFR2, FZD5, CEP295NL, RGPD3, HBB, FAM3D, CHCHD2, H2AJ, RPS3A, SMC1B, RXRG, ANGPT2, CLIC5, ADTRP, PDYN, BEND2, SDHAF4, EIF2S3B, EBF1, ESYT3, GPRC5A, ATG16L2, JMJD7-PLA2G4B, SACK1F, MSANTD1, TMEM45A, NUDT2, LRRC36, TMEM14B, SERPINE1, H2BW2, DPPA4, RPS5, NIBAN3, LRRC37A, CXCL8, ATP8B3, COX7B, ATP5MF, ACTN2, SCG5, ZNF534, ZNF385D, KRT1, RPS29, SELENOT, FEZF1, CAPN6, BEST3, GABRB2, VGLL2, HLA-F, RPS7, SV2B, RPS18, ISL1, WDSUB1, PTGR2, ZNF410, SHOX2, DMBX1, RPL27
Column: 42003_2025_8070_MOESM3_ESM.xlsx-1_7_11-12wpc_46_XX_v_46_XY-Supplementary_data_1_7_Top_250_differentially_expressed_genes_46_XX_versus_46_XY_at_11-12wpc; 42003_2025_8070_MOESM3_ESM.xlsx-1_7_11-12wpc_46_XX_v_46_XY-Unnamed_1

Genes (129): CDC20B, KRTDAP, OSM, CNBD1, SLC67A1, UTY, UBE2L5, TESPA1, XG, USP9Y, SLC22A2, C11orf16, LRRC71, KRT7, HCRTR2, SLC22A8, CFAP52, GPR50, CPNE8, KRT14, CLDN3, TTR, PLA2G7, AFP, KDM5D, MPO, EVI2A, HBA2, CXCL8, ASPG, EN1, COL17A1, SLC28A3, SOX14, DDX3Y, TMSB4Y, FOXB2, B3GNT3, KRT13, CCDC169, NCR1, SLC12A3, SRY, TBL1Y, POMZP3, FOLR1, OMD, GSTA3, PITX2, PIK3C2G, VSTM2L, CD99, PCDH11Y, RGS1, CYP19A1, PHOSPHO1, HMGCS2, DBX1, CP, HBE1, HBA1, PAGE4, THTPA, COL26A1, SERPINA6, TPRG1, EIF1AY, HOATZ, CIMIP1, SLC5A5, SPP1, TMEM72, GJB2, TBX21, IRX6, NOX4, RASA4B, ECHDC3, CBLN1, PHF7, SIGLEC15, VGLL1, FGB, LCN2, PHYH, CLEC7A, SLC7A7, APOA2, SLC13A4, CD164L2, KRT1, TC2N, KRT31, GADL1, LILRB5, C12orf71, ASTN2, FBP2, IFNLR1, ZP3, ATF3, LAMP5, DAOA, PCDH17, RPS4Y1, LRIT2, FOXA1, ZFY, H1-2, KCNJ5, RBP1, TTLL10, LMX1A, TIFAB, SIGLEC9, ARC, MFAP5, GC, OTP, LACC1, TEKT3, DHRS2, KLHDC7A, NLGN4Y, PDK1, MS4A7, OR14A2, GBX2, HBZ
Column: 42003_2025_8070_MOESM3_ESM.xlsx-1_8_15-17wpc_46_XY_v_46_XX-Supplementary_data_1_8_Top_250_differentially_expressed_genes_46_XY_versus_46_XX_at_15-17wpc

Genes (131): SLC12A3, TIFAB, SLC22A8, XG, HBA1, SIGLEC9, ZFY, DDX3Y, SPP1, KLHDC7A, MFAP5, PCDH17, RPS4Y1, HCRTR2, UTY, MS4A7, GADL1, KRT14, C12orf71, SLC22A2, FBP2, CFAP52, CPNE8, COL17A1, COL26A1, GSTA3, OSM, KRT13, ZP3, OMD, TC2N, HOATZ, C11orf16, PHF7, HMGCS2, PITX2, SOX14, ASPG, EVI2A, TEKT3, PDK1, KRTDAP, SLC28A3, PAGE4, CP, SIGLEC15, SLC5A5, PIK3C2G, LRRC71, TPRG1, ASTN2, CBLN1, TMEM72, APOA2, POLR2J3, LAMP5, KRT7, KDM5D, VGLL1, TESPA1, CYP19A1, EN1, LCN2, CD164L2, MPO, TMSB4Y, CXCL8, KRT1, THTPA, LMX1A, ECHDC3, HBE1, PHYH, SRY, AFP, DHRS2, GJB2, EIF1AY, RBP1, SERPINA6, B3GNT3, UBE2L5, GC, IRX6, PLA2G7, CLEC7A, GPR50, DAOA, FOXA1, FGB, VSTM2L, GBX2, NOX4, CLDN3, HBZ, IFNLR1, PCDH11Y, TTLL10, NLGN4Y, TBL1Y, RGS1, ATF3, PHOSPHO1, ARC, OTP, DBX1, CCDC169, PDE10A, HBA2, RASA4B, SLC67A1, LACC1, CDC20B, USP9Y, FOXB2, LRIT2, FOLR1, SLC7A7, SLC13A4, TBX21, OR14A2, CD99, KRT31, KCNJ5, LILRB5, H1-2, CIMIP1, CNBD1, NCR1, TTR, POMZP3
Column: 42003_2025_8070_MOESM3_ESM.xlsx-1_8_15-17wpc_46_XY_v_46_XX-Unnamed_1

Genes (268): KCTD12, ARHGEF3, NGEF, NEUROD6, THBS1, SEZ6, RASL11B, BCAP29, PDE2A, ALPK1, NDFIP1, NEUROD2, EPB41L3, CEP15, PIK3CD, RIPPLY2, NXPH3, ADGRB2, RTN4RL2, HLA-DMA, PRDM8, HSPB6, ENTPD2, PLP2, GPR22, DOP1B, QTMAN, ACVR1, CABP1, BCL11A, OR7D2, HS3ST1, OSBPL10, FRMD3, THRA, GAREM1, SCN2B, SYNDIG1, LRRC7, CPNE5, CTTNBP2, CHGA, ADAMTS5, STK17A, FAM181B, PPARG, TMPRSS13, RNF125, HOPX, ADM2, ZNF703, DOK6, KCNG1, NSMF, KCNJ3, HAS3, ITPK1, FGF18, ELAPOR1, NPR3, DENND2C, ST3GAL1, BEGAIN, PPP2R2B, HLA-A, ITPKA, FAM13A, SOX10, NFIA, TANK, VILL, KIAA0319, PLCL2, DOCK9, B3GNT2, FAM149A, MARCHF4, SERPINI1, DYNC1I1, SLC26A4, SLC38A3, KCNK12, ARHGAP44, FAM241A, RNF212, TAP1, PGPEP1, NDRG2, SPIRE1, GPR12, KRT31, SMARCA2, IL34, CAMKV, FXYD6, ARHGAP20, EVA1C, SH3GL2, TMEM151A, DPY19L2, PLPPR1, GRIA3, CRYM, PIK3C2G, ATP5F1E, TRIM21, TSPO, ITPRID1, SLC24A2, SLCO1A2, B3GAT1, CEP85L, PDLIM1, SYCE1, PLPPR4, KHDRBS3, CDHR3, HLA-DMB, SCARB1, NDP, MLIP, KCNJ9, SH3RF3, BEND6, STOM, VSNL1, EML1, INHBB, CLDN6, TDRD7, ZNF860, CCND3, GFAP, PROKR2, PRKAG2, INKA1, KCNQ5, PLXDC2, SATB2, TMEM108, CAP2, ABTB1, NFIX, PRKX, TNR, HS3ST2, TIAM2, ANKDD1A, SLA, AFF3, PLD2, ID2, LMO7, F3, DAB1, KAZN, HS3ST4, DLG2, UPP2, FNDC4, KCNJ4, NR4A3, CCKBR, COL9A3, NFIC, FABP7, MADCAM1, GARNL3, RBFOX3, KRT34, SEMA7A, CYP2E1, TOP1MT, IFIH1, DPP4, LRRC10B, RASD1, ELFN2, SYNGR3, SOWAHB, GPR153, TBC1D8, ETV5, AKAIN1, RCAN1, SLC5A8, PIK3IP1, EZR, TBX6, PHACTR3, OLFM2, ELMOD1, QDPR, SLC31A2, TSPAN1, NRG1, SIPA1L1, ZBTB18, IPCEF1, CBLN4, WIPF3, CNKSR2, CES3, HTRA1, MGLL, GAS7, GPD1, MSTN, CLMB, SLC1A3, SOX5, PDZD2, ABHD6, NFIB, LY6E, SLN, CNIH3, PDE1C, SPSB1, DRD1, RGS6, KCNIP3, NHERF1, CSRP2, GPD1L, RNF112, KRABD1, NTSR1, SFXN3, NDRG1, ADRA2C, FAM81A, ZNF560, PENK, PTGES, NR2C2AP, SLC35F2, DACT1, COL19A1, RHOV, MAFA, SHTN1, NEURL1B, SETD7, CIDEA, PXDC1, GPR37, RHOU, FAM3C, LYSMD2, BID, IQSEC2, LRRC3B, SSBP2, MEF2C, ABRACL, PDGFC, SEL1L3, SHB, GNG7, KCNH3, DLK2, CBS, PPP1R16B, PPFIA4, MSRA, EEPD1, EMID1
Column: 42003_2025_8070_MOESM3_ESM.xlsx-1_10_46_XX_9wpc_v_CS22-23-Supplementary_data_1_10_Differentially_expressed_genes_46_XX_9wpc_versus_CS22-23

Genes (272): GPR22, CPNE5, ANKDD1A, NFIB, TMEM108, HLA-A, FAM81A, NRG1, ARHGEF3, CRYM, FNDC4, KCNJ3, IFIH1, WIPF3, AKAIN1, CAMKV, PIK3CD, ITPKA, COL9A3, GPD1, EML1, RNF125, LRRC3B, DLG2, SETD7, GARNL3, PRDM8, PPFIA4, GPR153, FXYD6, HAS3, TNR, SH3GL2, MARCHF4, BEGAIN, FAM181B, SHTN1, KCNJ4, SLCO1A2, KHDRBS3, CYP2E1, ABTB1, SLC1A3, CNKSR2, LRRC7, GNG7, ST3GAL1, NDP, SPSB1, EVA1C, CBLN4, SLC24A2, FAM149A, PDE2A, QDPR, DAB1, GPR37, CEP85L, B3GNT2, KCNJ9, NFIA, PLP2, ADAMTS5, ZNF703, CEP15, PLCL2, CCKBR, ZNF560, DPY19L2, DOP1B, ZNF860, SOWAHB, LMO7, FCGBP, LYSMD2, ADRA2C, ID2, TBC1D8, OLFM2, CLMB, DRD1, SIPA1L1, MGLL, CBS, PIK3C2G, GAS7, DOCK9, TRIM21, TBX6, FAM3C, BCAP29, IQSEC2, PPP2R2B, MAFA, SLC31A2, ELMOD1, ENTPD2, INHBB, CDHR3, SLC38A3, EEPD1, SOX5, MSRA, PDZD2, PRKX, NFIX, QTMAN, KRABD1, TANK, NGEF, PHACTR3, F3, MADCAM1, PTGES, SYCE1, DLK2, RHOV, RIPPLY2, HS3ST1, ARHGAP44, NEUROD6, NSMF, PLD2, SLC26A4, ZBTB18, DENND2C, SMARCA2, KCNIP3, ETV5, NXPH3, KCNQ5, OSBPL10, SLC5A8, LENG9, STOM, HLA-DMA, PPP1R16B, BID, NEURL1B, ITPRID1, PPARG, SSBP2, TOP1MT, SYNDIG1, CTTNBP2, CLDN6, SYNGR3, TAP1, NFIC, UPP2, IPCEF1, SERPINI1, RHOU, LRRC10B, ACVR1, SEL1L3, SFXN3, RNF212, CCND3, SEMA7A, LY6E, DYNC1I1, PXDC1, NPR3, KCNH3, ADM2, IL34, THRA, PLXDC2, TSPAN1, GPD1L, HS3ST4, SLA, MEF2C, PDGFC, KCNG1, PDLIM1, AFF3, FGF18, BCL11A, DPP4, HLA-DMB, COL19A1, GALNT13, SH3RF3, MT-CYB, RASL11B, RBFOX3, PRKAG2, INKA1, GPR12, NEUROD2, CAP2, PENK, MSTN, SHB, FRMD3, ALPK1, TMPRSS13, CNIH3, PLPPR4, ITPK1, ELAPOR1, TIAM2, PIK3IP1, SLN, NR2C2AP, CHGA, OR7D2, HOPX, NDFIP1, SPIRE1, RNF112, KCTD12, HS3ST2, RTN4RL2, SCN2B, B3GAT1, RASD1, MLIP, CES3, PDE1C, PROKR2, BEND6, KIAA0319, FABP7, FAM241A, KAZN, NDRG2, THBS1, EPB41L3, VSNL1, GFAP, SEZ6, CIDEA, TSPO, KRT34, NR4A3, HTRA1, RCAN1, NHERF1, SCARB1, GRIA3, ARHGAP20, SOX10, EMID1, ABRACL, ATP5F1E, EZR, DOK6, DACT1, KCNK12, VILL, CSRP2, KRT31, ABHD6, NDRG1, ADGRB2, ELFN2, CABP1, PGPEP1, STK17A, SATB2, FAM13A, PLPPR1, TMEM151A, RGS6, GAREM1, SLC35F2, NTSR1, TDRD7, HSPB6
Column: 42003_2025_8070_MOESM3_ESM.xlsx-1_10_46_XX_9wpc_v_CS22-23-Unnamed_1

Genes (194): ADAMTS5, PCYT2, CHAC1, MAGEE2, SLA, CABP1, FAM81A, ACSL5, KCNQ5, EMID1, GAREM1, CAP2, SLC45A1, GPD1L, CNKSR2, GRIA2, CCER2, PLEKHA2, SLC38A3, ZNF860, SPSB1, DCAF4, POMZP3, CNIH3, AKR1C2, PLBD2, CRYM, NRN1, TMEM132B, ROGDI, SLC2A6, MAFA, GJB6, HMGCLL1, EPHB6, MFSD6, ARHGAP20, DDX25, RTN4RL2, CBR3, AHNAK2, GUCY1A1, ANKRD24, IL17D, PLPPR4, KCNN2, MEF2C, STUM, MYRIP, NDRG1, ITIH5, LRRTM4, KCTD12, RHOV, BCAP29, KLHL1, TICAM1, PRKAG2, TNR, HTR2B, ABHD6, NDFIP1, RBM11, VSNL1, INSIG1, INKA1, ZNF534, ZBTB18, CTTNBP2, TANK, CBLN4, PTGDS, OTOS, PPP2R2B, PHOX2B, NR4A3, ACVR1, EFEMP2, FAM241A, ALOXE3, SH3BP5, PIK3IP1, ASNS, SLC26A4, NRG1, ICA1, DOK6, LYPD5, DACT1, B3GAT1, SEMA4G, LDAF1, SLC5A8, SCNN1G, NTSR1, BCAN, SLC35F2, VGLL2, PLPPR1, OSBPL10, IFIH1, RCAN1, SPIRE1, HBEGF, SYNJ2, SLN, NKX2-2, QTMAN, HYCC1, APOH, DYNC1I1, GARNL3, CBLN1, GPM6A, TUBB2A, HS3ST4, GJB2, APOA2, ELMOD1, PRDM8, TTC9B, BAALC, PIK3C2G, IPCEF1, KCNG1, HTR1A, TMEM74, KIAA0319, EVA1C, LYSMD2, CHGA, RTN4RL1, FABP7, RNF125, ID2, GRID2IP, CCN3, CPNE5, SEPTIN4, MYOZ2, C8orf34, C1QL1, MSRA, GSG1L, TAFA5, CDH6, RRAS, GPR22, NDP, DLK2, TRMT9B, HS3ST2, OLFM2, DEGS2, CLEC3B, PITPNC1, SERPINI1, NPR3, NDRG2, CORO2A, FAM149A, KRT31, PROKR2, BEND6, RUNDC3A, PDZD2, SCG3, CCKBR, B3GNT2, THBS1, GNG7, PDE1C, SETD7, CIDEA, PIK3CD, FOXA2, TRAK2, PRKG2, LMO7, MMP11, HGF, MACROD2, RTL9, A1BG, COL20A1, RASGEF1B, DENND2C, SH3GL2, SLC24A2, IL34, MGLL, CLMB, KCNJ3, TGFB1I1
Column: 42003_2025_8070_MOESM3_ESM.xlsx-1_11_46_XY_9wpc_v_CS22-23-Supplementary_data_1_11_Differentially_expressed_genes_46_XY_9wpc_versus_CS22-23

Genes (195): DENND2C, POMZP3, SLC45A1, GPM6A, PLPPR4, GPD1L, SERPINI1, RRAS, DACT1, CCER2, NTSR1, PCYT2, TAFA5, LMO7, ADAMTS5, LYSMD2, KIAA0319, PLBD2, GRIA2, TTC9B, NDFIP1, AKR1C2, ACVR1, INSIG1, DOK6, HS3ST2, CBLN4, MGLL, PTGDS, SPIRE1, PITPNC1, SLC5A8, CPNE5, LRRTM4, EVA1C, NPR3, APOH, FAM81A, NDP, HGF, MAFA, ICA1, NRN1, LDAF1, RNF125, STUM, TRMT9B, ABHD6, GUCY1A1, CAP2, NDRG2, EMID1, GARNL3, SLC38A3, KRT31, SEPTIN4, PIK3IP1, IL34, TNR, TMEM74, PLEKHA2, OLFM2, ROGDI, FOXA2, HTR1A, RASGEF1B, APOA2, TANK, MFSD6, MMP28, SEMA4G, BAALC, CNKSR2, RTN4RL2, HTR2B, DLK2, VSNL1, RTN4RL1, GPR22, SLC24A2, FABP7, PDE1C, GSG1L, VGLL2, DCAF4, RHOV, ACSL5, GRID2IP, HMGCLL1, MEF2C, NKX2-2, CRYM, CIDEA, KCNG1, NR4A3, CNIH3, FAM241A, PLPPR1, KCNJ3, CTTNBP2, ID2, PHOX2B, KCNN2, ASNS, QTMAN, CDH6, MYOZ2, SYNJ2, ZNF860, C8orf34, SLA, MSRA, PRKAG2, CABP1, CBR3, MAGEE2, PRDM8, SH3GL2, C1QL1, ZNF534, GNG7, SH3BP5, SLC26A4, TICAM1, PIK3CD, PRKG2, HS3ST4, EFEMP2, TRAK2, AHNAK2, EPHB6, RBM11, CCKBR, LYPD5, B3GAT1, IFIH1, SPSB1, PDZD2, DYNC1I1, MMP11, INKA1, OSBPL10, SCNN1G, THBS1, BCAP29, A1BG, ZBTB18, NDRG1, CORO2A, TUBB2A, CLMB, FAM149A, COL20A1, RCAN1, ANKRD24, GJB6, ARHGAP20, HYCC1, CHAC1, SETD7, SLC35F2, RTL9, RUNDC3A, GALNT13, SLC2A6, SLN, IL17D, KLHL1, GAREM1, DDX25, ITIH5, ALOXE3, PROKR2, CHGA, PPP2R2B, B3GNT2, TGFB1I1, IPCEF1, BCAN, KCNQ5, TMEM132B, NRG1, KCTD12, OTOS, CBLN1, GJB2, HBEGF, CLEC3B, DEGS2, MYRIP, SCG3, MACROD2, BEND6, ELMOD1, PIK3C2G
Column: 42003_2025_8070_MOESM3_ESM.xlsx-1_11_46_XY_9wpc_v_CS22-23-Unnamed_1

Genes (1324): BAALC, DIO2, LY6H, KCNMB4, PTH2R, DISP3, B3GALT2, ATP1A2, FAM131C, ISLR2, KCTD21, GPR132, ADCYAP1R1, RNF103, SYNC, PDGFRA, KLHL8, FOXR1, B4GALNT1, ADAMTSL2, SERPINE2, DTX3L, SEMA3C, ZBTB18, NLRC5, SLC7A11, ITGB2, LIMA1, SLC41A2, ELAPOR1, EEPD1, PPP3CC, LRRC3B, ITGAV, TMOD2, SLN, ANKS1B, NMNAT2, HTR1D, CLEC3B, GPR85, TRPC5, RRM2B, PTN, ITGAM, FHDC1, NFIX, HSPH1, DENND2C, PCDH11X, SFXN3, WDR86, TBC1D10A, TBXA2R, GPAM, C17orf67, RALGAPA2, SH2D4A, ADHFE1, MDN1, KCNK12, PDGFA, TRPM2, ACE, FAM81A, NECAB1, SERHL2, KRT31, HTRA1, GARNL3, ITIH5, IPCEF1, PTPRE, PRKG2, C1QTNF4, TBX6, APOL4, SPPL2C, SLC22A23, ALDH1L2, ABCA3, FADS3, GPR153, BBC3, RXFP1, TCAF2, AHNAK2, HHIPL1, ROBO2, SH3GL3, NUDT4, FAM217B, SLC25A41, SCN2A, LIF, FBXL3, FAR2, TANC2, EPHX4, TMEM74, KCNIP2, ABCB1, CAPRIN2, ANK2, FAIM2, CNTN1, ZNF454, GLRA2, S100B, CNKSR1, TRIM67, PPFIBP2, NDEL1, DLK2, CAMK2G, ITPR2, C1orf115, ATXN1, LYSMD2, RAMP3, PLXNA4, LGALS8, MYT1L, BID, DLGAP2, PRKX, DSEL, IL17RD, LARP6, SGK1, ZHX1, FCHO2, CASP10, CYP4X1, TGFB3, IRF8, CABP1, ATP2B2, SOBP, SLC8A1, FZD4, P2RY13, NBEAL1, LRP8, S1PR3, GNAL, NMT2, SLC13A5, PAG1, NKAIN2, FCGR1A, ROBO4, TTLL7, ADORA1, MYH4, PFN3, PARVG, PCLO, ACOT1, GPR17, RPL26, TIAM2, GRIA2, FAM167B, GPD1L, GABBR2, CPT1A, CD53, FA2H, NRXN1, VSIR, DPY19L2, PHLDA3, GAREM1, SPTBN4, PSD4, RYR2, CNTD1, PLEKHA2, MTMR11, SHANK2, DOK6, PRSS12, IGSF21, ARHGEF6, PDIK1L, KIF5A, DMRT2, SORL1, DNAJB2, PARVB, TOMM7, ZNF662, KCND2, HYCC2, PPP2R5A, BST2, IFIH1, ZBTB38, SLC1A1, ARL9, ZNF703, PPP1R14C, FAM228B, PLPPR5, RPP40, ABCC9, SRGAP1, GNAI1, TLR7, ZCCHC24, TLR10, CDC42EP1, MLIP, GJC2, PITPNC1, LDAF1, TOR1B, DERL1, CHRM1, FAXC, CCDC149, HR, ACVR1C, FN3K, PLXNA2, JAG2, FGR, SLCO1C1, IFI16, PITPNM2, CLVS1, PNMT, STYK1, CD47, SCUBE1, MSRA, GNB4, SATB2, IGSF8, CALM1, CPE, NPY, SPEG, MYO1C, NAAA, DLG2, MC5R, SLC25A18, MB21D2, SMIM29, GOLGA7B, DPP6, ZNF860, PCDHA2, TICAM1, THAP2, GCNT1, TMOD1, TFPI, CDKL2, COMTD1, GTF2H5, FBLIM1, ELOVL2, FAM171B, PCDHA9, CMPK2, CAMK1, PROKR2, NMRK1, RNF182, HCK, TMEM181, LRRC7, ZNF341, SLC44A5, FAS, PRKAR1B, NEUROD2, DCAF4, PCDHA5, ARHGAP31, CADM3, TAP2, PACS1, STAC2, HOMER1, LRRTM2, PIK3IP1, PANX2, RHOJ, CAB39L, CCER2, ZNF283, CCDC28B, KREMEN1, PCDHB4, BOK, KIAA1614, TMEM229B, APC, ZNF37A, FBXO25, NPM2, IL12RB2, ST3GAL1, HES7, CASP1, ADRB1, DDX60L, ANKRD36C, FMNL2, TMEM102, YPEL4, VWA2, CTTNBP2, SOWAHB, FLRT2, RBM11, RPS24, SLC15A2, VSNL1, GNAZ, GPR158, SOWAHC, PIK3AP1, GLRX2, SPTAN1, SEL1L3, LRRC55, TMEM14A, STXBP5, RPL37A, TOP1MT, AOAH, EPHA3, RAB33B, ST6GAL2, REPS2, NTSR1, UPK2, PPFIA2, MDGA2, SSX2IP, TM4SF1, PCDHAC2, PRKCE, NTM, DLEU7, ATP10B, CNKSR2, CD38, INPP1, GRIA3, TMEM120A, UNC5D, PCDHA10, HAS3, ZNF704, BRME1, GRIN2B, SLCO4C1, SC5D, TREM2, CNDP1, REEP1, HKDC1, PEX5L, ZNF540, RHOU, SLC26A7, STARD5, ANO3, LONRF2, CYTH1, ITPR1, NUDT4B, SRM, SLC44A1, PCDHA3, FABP7, SNX7, STMN4, ZEB2, NIPSNAP3A, USP31, SPRYD3, CAMK2B, URGCP, CCR1, CLIP3, MATK, COL9A2, NCK2, OR1F1, PPP1R16B, MST1R, DHRS9, B3GNT4, A2M, CHRNB1, CARMIL2, SNTG2, SMS, FAM149A, SLC35A1, HAPLN3, SLC4A4, NRP1, CD84, NWD2, TDRD7, GABRA2, CABYR, MCUR1, ATL3, SULT1B1, PDZD7, TUBB2A, PXDC1, ADAM28, ULBP1, KLHL2, CYP2E1, ARHGEF5, C3, NAV3, KLF9, ATP2C2, UCHL1, ADD2, AGAP2, ZNF311, ICAM5, PDE2A, SPRY4, ZNF549, MLLT3, IL1B, MMP24, RALGPS1, JPH3, PHACTR3, CAMTA2, SH3RF3, CUX2, ADGRG2, C3orf80, SV2B, GPR22, ARAP2, PLAAT5, MCTP1, FLRT1, PTPRD, EEF1B2, SLC66A3, STX6, FAM131B, ST6GALNAC6, SLC52A3, TLR3, KHK, PDCD1LG2, CCKBR, CSGALNACT1, GPM6A, ZNF525, HCN1, FAM13A, OLFM2, TLE4, FGF12, TGFB2, TRIM7, PTGES, RPL38, POU6F1, PLCL2, BEST1, CAV1, DSCAM, HSPA8, FBXO6, CAMKV, ZHX3, OR2C1, SPRN, DNAH10, NRIP2, NT5DC3, PSMB9, ENC1, AFF3, VLDLR, CBFA2T2, ESYT2, VAMP2, ACSM5, TRIM14, RAB12, RORB, GRM3, TAFA1, KCNQ4, TCF4, NDRG1, TACR2, NCDN, P2RY14, LNX1, ZNF804A, DNM3, TRIM3, BIN2, PRMT2, PLPPR4, CCDC50, GPD1, KHDRBS3, ZNF557, MPEG1, C2orf80, ADRB2, CEP85L, BHLHE22, MTSS1, FABP5, SERGEF, TSPAN1, ZNF547, RASL10A, SOX15, KCNV1, ARL10, FKBP1B, DUSP19, CHSY3, THY1, AMN1, SUN2, DOCK4, WDR47, LILRB4, SNTA1, SLCO1A2, CXCL16, CX3CR1, TWF2, DACT1, ARFGEF3, C2orf72, AK5, ZDHHC14, SLC1A3, GABRB1, KLF8, SH3BP5, NCKAP1L, HCRTR1, C15orf61, IDS, KIFC3, SEZ6L, ZNF415, BCAN, CLDN6, PLCB1, NTN4, BLOC1S3, C8orf34, BHLHE41, PENK, PLPP4, CORT, FBXO30, ZNF302, GRM7, CDK5R1, RFLNB, HNMT, INKA1, SULT4A1, RTN1, PIGZ, NME2, SIGLEC8, TUBB4A, CBX7, HERC6, TBX3, CDHR1, CCNI, CHAC1, HSD17B11, RASGRP2, KCNF1, XRRA1, HIVEP2, TNFSF4, ERICH3, HEPACAM, GPRIN1, ST8SIA6, LRRC2, DUSP2, FPR1, IRAK2, ETV5, SYNE1, IFIT2, GRAMD1B, NPB, ZNF233, LIMCH1, NOL4, ID2, ATP13A4, NRG1, B3GALT1, RPRM, APOL3, EPS8, SAMSN1, TGFA, ZNF365, RHCG, CAMKK2, STOML1, IQSEC2, ZNF555, MEF2C, TRIM47, IFI6, FAM110D, ZNF28, ITGAX, EVI2B, AQP4, CDKN2D, ATXN7L1, BEAN1, CMTM5, LPAR5, ZBTB4, HCFC1R1, TTC28, SLCO2A1, MNDA, OAS2, SPTSSB, CDH4, SYNGR1, RUFY2, CAMKK1, FRMD4B, NIPSNAP3B, LMBRD2, TMEM63C, ACSBG1, TBC1D30, POU3F3, BEGAIN, ACADL, HVCN1, JAKMIP1, TMIGD3, NXPE2, ADRA2A, WASF1, NEIL1, CYS1, SCG5, HTR2B, C20orf203, SAMD9, FYB1, OSTN, GNPTAB, KCNQ5, CHI3L1, PRR19, GAS2L1, ZNF793, ZBTB47, LMO7, KIFC2, RBFOX1, RAB40B, JOSD2, SH3BP2, GRAP, EVA1C, SERPINI1, PTPN4, CCDC71L, UNC5A, P2RY12, PDE4DIP, NFAM1, A2ML1, SPINT1, ATF5, ZNF91, SLC2A9, GPR34, RAP2A, CDKL1, BTBD8, RGL1, SCNN1G, PLLP, PPP3CB, NR4A3, GATM, GCG, ADAMTSL3, NCEH1, SCN2B, SETD7, UPP2, RASGEF1A, RNF125, MMAA, EXOC8, ICAM2, SEMA7A, ANKRD44, GPR37L1, ACTR3B, CIDEA, TMEM171, TAFA2, CCBE1, TAGAP, RIPPLY2, CRYGS, NDP, GDA, TMEM130, RIMBP2, SNAI2, HMX1, HIGD1B, TTC9B, KCTD13, BEND6, THEMIS2, SLITRK4, OSTF1, CHD3, ST6GAL1, SNAP25, SLC6A11, KCNC4, DOP1B, DGKA, RASL11B, NCS1, PALMD, MMD2, CLVS2, TMEM151A, PRKCZ, HTR1A, PPP1R14B, FAM3C, ADAM11, C1orf216, RIMS4, MARCHF3, NAPRT, RCVRN, FCGR3A, EML6, FRMD3, PCDHB5, SOWAHA, SLC31A2, PCDHB6, ZNF674, EZR, IFI44, RAB29, CSF1R, PRR16, MLC1, WDFY4, ARL8A, ZC3H12D, DAAM2, FBXO9, GAS7, ZBTB6, SSTR2, PDE1C, CELF2, SEPTIN5, TSPAN2, SLCO2B1, ABCG2, LVRN, SPIRE1, ANKIB1, ZNF468, CSMD2, IGIP, CHST15, MARCHF4, KCNJ3, SMARCA2, TCEAL2, YPEL3, MAP3K5, PIWIL4, KCTD12, KCTD16, AVPR1A, LGALS9, RAMP2, PROKR1, RUBCN, PLCL1, TTYH2, CHDH, FAM241A, DGKE, ASXL3, DAPK2, JAKMIP3, EVI2A, LGI4, QTMAN, BCAP29, ACTN2, CAMK1D, KIAA0513, KLHL32, AZIN2, SH3GL2, PACSIN1, STMN2, DOK4, SLC38A3, DCBLD1, KANSL1L, PYGO1, MAPK11, TMEM54, MTURN, NPAS1, B2M, SYT4, PLA2G12A, FNDC4, SYNJ2, PDP1, THRB, SESN1, TRIO, ELOVL7, ERICH5, ERBB3, FABP3, LYPD5, DPY19L1, TMEM150C, HCN2, OSBPL6, CRHR1, GABRA4, SOX10, SIRT2, PSD, LRFN2, CHL1, TM6SF1, CDH11, ZFP69B, BTN3A1, NPNT, CORO2A, RETREG1, LRCH1, NPAS2, WSB2, TMEM158, DOK5, GFOD1, PPM1M, CAMK2N1, CH25H, CDH3, NBPF3, SCN4B, LYPD6B, PPEF1, TIMP2, SMG1, EOMES, CNMD, TRPC7, SPMIP1, NDRG2, SMARCD3, ADGRG6, PALM3, ACSL5, WDFY3, ITPRID1, LYN, CAV2, SPMIP8, F3, DOCK9, WDSUB1, CALN1, PPM1J, BCAS1, ADCY1, SORBS1, GFAP, TRAK2, MYO16, VXN, ARRDC4, ELFN2, NMBR, TSTD1, FRA10AC1, PTPN2, SH3PXD2A, ZNF841, SLC35F2, OTOS, PLPPR1, FMNL1, CST3, RGS17, COTL1, HTR7, BMAL1, ARPP21, PCDHA1, C3AR1, SCD5, CDKL5, TAP1, CD83, SPRY2, STXBP1, WIPF3, EXOC4, ATP6V1G2, CCDC88C, ELMOD1, RBFOX3, ERO1B, NANOS3, AKAP7, HIVEP3, SLA, AKAIN1, RGN, LAPTM5, SYCE1, FAM163B, ULBP2, TLR1, PRDM8, VSIG4, FGF11, GPR155, SMPDL3A, HEBP2, RAPGEF3, NR2C2AP, VASH2, KLF7, RAP1GAP2, KRT34, SHTN1, KLF10, SIGLEC10, FNBP1, NEIL2, CPLX1, GIMAP2, NEU4, GPD2, NEUROD6, STK32C, MUC3A, ARHGAP20, ELMO1, ALS2CL, SMOC1, ZXDA, STX3, FAM13B, CHRDL1, RTN4RL1, BATF3, LDLRAD4, TENM4, REEP5, CYRIA, ZNF780A, IGSF3, SNX32, SHISA4, IL27RA, CSRP2, OLR1, GRB14, TEX2, SH2B3, MACROD2, NHSL1, PPFIA4, CNR1, PARP12, SNTG1, RHOV, FAM110B, MN1, CSDC2, LYNX1, HSPA1L, FUT4, LY6E, THRA, ANGPTL1, OR7D2, BLVRA, LAT2, SAT1, SHFL, MAST2, VWA1, SASH3, FOXF1, CAMK4, CCNG2, ADGRB2, OTULINL, KBTBD12, JMJD1C, TNS2, ZNF836, C17orf107, DPP4, RPS4X, CACNB4, STX7, ABHD6, PDZD2, SHB, CRACD, ETV1, TCEAL1, FRMPD4, SSBP2, LDB2, WWC1, DCLK3, TRIM21, RAC3, IGSF6, RHBDL2, USP46, SGPP2, RBM24, MYBPC1, ARHGAP21, PLEKHM1, ANKH, IL12A, CD8A, CACNA1D, SPARCL1, SDCBP, ZNF583, PAQR8, DUSP23, JADE2, ANKRD12, TNR, ZDHHC22, NLRC3, SFMBT2, SYNPO, SLC26A1, MTARC2, SLC30A4, CYTIP, HS3ST1, LMO4, NXPH3, SCRG1, FBXW7, ACAN, STX1A, TNFSF12, ARHGEF3, TSPAN7, CDC42EP3, THBS1, ARPC5, WDR20, HACD2, CNRIP1, RGS6, L3MBTL4, MGLL, PHF24, TFEB, MT3, PARP9, HLF, CDCP1, FBXO31, ALOXE3, PRKAG2, ANO4, VASH1, DEPTOR, EMID1, CEP126, SLC8A3, RAI2, STUM, LINGO1, TRNP1, TTC9, CEBPB, HTATIP2, PCDHB7, PTGDR2, RNF112, CAP2, SYNGR3, PPP2R2B, APP, ACVR1, LGALS3, TRIM22, CTSF, JMJD6, PIK3CD, TAFA5, CLMP, KBTBD11, MYOZ2, HS3ST4, TNXB, HERC3, THBS2, SRARP, TRIM9, HELB, ARSF, OAT, LPL, RASGEF1C, TAOK3, EPHB6, PSMB8, KIF16B, PLCXD2, SLC6A12, TMEM151B, MAP1LC3A, APBB1IP, CCL19, SYN1, ANKDD1A, TMEM240, MCF2L, MESP1, DAB1, ZNF285, ICA1L, CDHR3, GAS6, RPL32, KLF11, SLC1A2, CPVL, CNTN3, RPS13, OPTN, TNC, SHISA9, ZMYND15, RCAN1, MAFB, ST3GAL6, HECTD4, VWF, STK31, UBE2QL1, AGPAT3, MAP6D1, TEP1, XAF1, NFIC, FAM117B, TBC1D8, SNCB, ADRA2C, MMP11, SEPTIN4, TRIB3, C19orf38, TMEM44, CLCF1, CEP170, DLGAP1, PCDH12, AP3S1, ZNF84, TSPO, GPX3, PTPRK, PRKACB, TMEM132B, PRELP, CLMB, MPPED1, EEF1A2, KIF26B, TMIE, CBR3, RNF180, PTAFR, PTK2B, TMEM52, ITSN2, RGS19, SEZ6, FICD, COBL, SEMA3E, ZNF565, MYO9A, TBC1D14, SLC26A4, RGS21, CRYM, ASAH1, MFSD6, OBSCN, SEMA4G, KCNK2, HPS6, GREM1, NEFM, ZNF471, RASD1, DYRK2, HOPX, NELL2, MYLIP, HYCC1, RGS7BP, IL17D, NKAPL, SRD5A1, CHAD, SYBU, OTOR, LRRC36, PPP1R3C, DYNC1I1, TSPAN14, ZNF573, NOS1AP, KCNN3, HRH2, DBX2, ZC2HC1A, OAS3, PALS2, HECTD3, ZNF470, SORBS2, ATP1B2, INHBA, N4BP2L1, EML1, KIAA1549L, PAK5, IQGAP2, CD37, KIAA0319, SLC9B2, SLITRK2, MOG, CSF3R, RTN2, GAB2, PCDHB10, ANKRD24, RAP1GAP, OPHN1, TMEM271, ZNF181, SAMD9L, GRK4, LINC02798, NDUFAF2, COL20A1, PCDH11Y, IL17RB, EGFR, RASSF2, MOXD1, P2RX7, TMEM81, SAMD8, ADTRP, TMEM108
Column: 42003_2025_8070_MOESM3_ESM.xlsx-1_12_46_XX_15-17wpc_v_CS22-23-Supplementary_data_1_12_Differentially_expressed_genes_46_XX_15-17wpc_versus_CS22-23

Paper: PMC12032161 (part 1 of 5)
